Paper: PMC10955239
Gene lists read by software from the paper's tables and supplementary files (Rummagene). Names were converted to human gene symbols, whatever the organism studied; row order is not kept.

Column: main.nxml-Table_3-name
Genes (10): EGFR HIF1A MAPK1 MMP2 MTOR PPARA PPARG PTGS2 SIRT1 SRC

Column: main.nxml-Table_5-Target_Points
Genes (10): BCL2 EGFR JAK2 MAPK1 MAPK10 MAPK14 MAPK8 PIK3CB RAF1 SRC
